Source: Rummagene, which extracts columns of genes from supplementary tables. Genes are given as human symbols even where the study used another organism, and not in the table's order.

Genes (12): TMEM119, NKG7, IER3, THY1, FAP, GJA4, GJA1, CD24, BST2, MCAM, CACNA1C, ESR1
Column: ijms-26-00233.nxml-Table_2-Medical_Condition

Genes (5): BST2, THY1, DIO2, RAMP1, MME
Column: ijms-26-00233.nxml-Table_2-Main_Positive_Surface_Markers

Genes (8): HLA-DQA1, THY1, CADM3, SLC2A1, TSPAN8, AGTR1, CD55, RAMP1
Column: ijms-26-00233.nxml-Table_3-Medical_Condition

Genes (5): BCAM, THY1, THBS2, DES, SVEP1
Column: ijms-26-00233.nxml-Table_3-Main_Positive_Surface_Markers

Genes (17): LRRC15, NCAM1, PTCH1, CD34, CD74, HLA-DQA1, DSC3, KLRB1, MCAM, CD52, CDH6, ABCA9, PTPRC, RAMP1, DSG2, THY1, HLA-DRA
Column: ijms-26-00233.nxml-Table_5-Medical_Condition

Genes (12): PRLR, ART3, CD69, MUC16, FAP, ITGA6, DSG2, CDH6, CD74, LY6D, LRRC15, HLA-DRB5
Column: ijms-26-00233.nxml-Table_5-Fibroblast_Population

Genes (10): NOTCH3, NKG7, FAP, HLA-DQA1, SUSD2, THY1, MCAM, DSP, COLEC12, HLA-DRA
Column: ijms-26-00233.nxml-Table_5-Main_Positive_Surface_Markers

Genes (10): ITGA1, RHOB, HLA-DRB1, GJC1, FAP, HLA-DQB2, CD3D, ITGB4, PDPN, CDH3
Column: ijms-26-00233.nxml-Table_5-Main_Positive_Non-Surface_Markers

Genes (5): NT5E, CSF1R, CD40, VCAM1, DPP4
Column: ijms-26-00233.nxml-Table_6-Unnamed_11

Paper: PMC11720034
